Source: Rummagene, which extracts columns of genes from supplementary tables. Genes are given as human symbols even where the study used another organism, and not in the table's order.

Genes (23): AFF1, AKR1C4, ALDH1A2, CAPN3, CYP26A1, DOCK7, DOK7, FADS2, FRMD5, FTO, GALNT2, GCKR, HAVCR1, INSR, JMJD1C, MPP3, NCAN, PDXDC1, PEPD, R3HDM2, SUGP1, TIMD4, ZNF664
Column: 12944_2021_1436_MOESM1_ESM.docx-0-GENE
Caption: previously associated to TG levels, as reported by Willer et al. and Weissglass-Volkov et.al [**1**]  Additional file 1

Genes (5): APOA5, APOC2, GPIHBP1, LMF1, LPL
Column: 12944_2021_1436_MOESM1_ESM.docx-3-GENE; 12944_2021_1436_MOESM1_ESM.docx-3-GENE_1
Caption: previously associated to TG levels, as reported by Willer et al. and Weissglass-Volkov et.al [**1**]  Additional file 1

Paper: PMC7885394
